Gene lists read by software from the paper's tables and supplementary files (Rummagene). Names were converted to human gene symbols, whatever the organism studied; row order is not kept.

Genes (14): ABCG2, AR, CD274, EGFR, ERBB2, ERCC1, MGMT, PDGFRA, PGP, PTEN, RRM1, TLE3, TOP2A, TUBB3
Column: oncotarget-06-43594.nxml--Biomarker_by_IHC
Caption: Table 3a, and those mutations tested for but not identified are summarized in Table **3b**  Genes tested for mutations with no samples testing positive, is summarized by number tested, as determined by next generation sequencing (NGS) or Sanger sequencingALKATMBRAFCDH1cKITCSF1REGFRFGFR1FGFR2FLT3GNA11GNAQGNASHNF1AHRASIDH1JAK1KDRKRASMLH1MPLNOTCH1NPM1NRASPDGFRAPTPN11RB1SMARCB1SMOSTK11

Genes (5): ALK, EGFR, ERBB2, MET, TOP2A
Column: oncotarget-06-43594.nxml--ISH_test

Genes (29): ALK, ATM, BRAF, CDH1, CSF1R, EGFR, FGFR1, FGFR2, FLT3, GNA11, GNAQ, GNAS, HNF1A, HRAS, IDH1, JAK1, KDR, KRAS, MLH1, MPL, NOTCH1, NPM1, NRAS, PDGFRA, PTPN11, RB1, SMARCB1, SMO, STK11
Column: oncotarget-06-43594.nxml--Gene

Paper: PMC4791253
